Gene lists read by software from the paper's tables and supplementary files (Rummagene). Names were converted to human gene symbols, whatever the organism studied; row order is not kept.

Genes (18): NOS1 NOS3 NOS2 SOD1 SOD2 PON1 NFE2L2 TP53 GSR CPT2 MPO TNF CAT XDH MAPK14 HMOX1 APP PARK7
Column: mmc1.docx-0-Gene_Symbol; mmc3.docx-0-OSRGs

Genes (12): METTL3 YTHDC2 ALKBH5 YTHDC1 HNRNPC WTAP YTHDF1 METTL14 FTO RBM15 YTHDF2 ZC3H13
Column: mmc4.docx-0-m6A_factors

Paper: PMC11334848
